Gene lists read by software from the paper's tables and supplementary files (Rummagene). Names were converted to human gene symbols, whatever the organism studied; row order is not kept.

Genes (189): AARS2, ABCA7, ABCC3, ACADVL, ACBD3, ADAM15, ADAMTS15, ADAMTSL5, AKT1S1, AKT2, AP5Z1, ATF5, ATF6, ATP6V0E1, ATP6V0E2, ATP6V1F, ATP8B2, BCAM, BICDL2, BRAP, BTNL9, C2orf72, CABIN1, CALR, CC2D1A, CCDC32, CCND1, CCNP, CDC20B, CELSR1, CEP170B, CES2, CES3, CHPF, CHTF18, CIRBP, CLIC3, COPS9, CXCL16, CXXC5, CYB561, DDX19A, DGAT1, DLG4, DPP7, DTX2, DUSP8, DYRK3, EFNA3, ELOVL3, ELOVL5, EML2, ERGIC3, FAAP100, FAM234A, FAM89B, FBXL15, FBXO27, FCSK, FLT4, FMOD, FUT3, FUT6, GADD45B, GFUS, GOLGA2, GOLGA3, GOLGA8A, GPR153, GPRC5C, GPX8, HDAC11, HSD11B2, IGFBP5, IGSF21, ING4, IRF2BP2, IRGQ, IVD, IZUMO4, JAK1, KIFC2, LARGE2, LMTK3, LONP1, LTBP3, MAN1B1, MAPKAPK2, MBOAT7, MCF2L, MEGF8, METRN, MFSD12, MON1B, MPZL1, MR1, MROH6, MSI2, MTA1, MUC1, MUC5B, MYBL1, MZB1, NDRG2, NECAB3, NFS1, NKAIN1, NME4, NPDC1, NUDT22, OSGIN1, PBXIP1, PFKFB3, PGPEP1, PIGT, PIK3C2A, PIK3IP1, PIP5K1C, PITPNA, PITPNM1, PLD3, PLPPR2, PMPCA, PPP1R3F, PRDX5, PRPS1, PRSS22, PTP4A2, PXMP4, PYCR3, QTRT1, RABAC1, RAC2, RAPGEFL1, REEP6, RHOF, RHOT2, RILPL2, RNASET2, S100P, SAMD10, SCAMP4, SCNN1A, SDF2, SELENOW, SH3BP5L, SHC1, SIPA1L1, SLC12A9, SLC2A11, SLC33A1, SLC35A2, SLC38A12, SLC43A2, SLC50A1, SPATA20, SPOP, SPTBN4, SREBF1, STAT6, SUPT6H, SYT5, TEX19, TFPT, THEM4, TJP3, TLCD2, TMC4, TMEM120B, TMEM134, TMEM259, TP53INP2, TSC22D3, TSPAN10, ULK3, UQCR11, URI1, URM1, UVSSA, VAMP3, VPS18, ZBTB43, ZBTB7C, ZCCHC17, ZDHHC8, ZG16B, ZMIZ1, ZNF276, ZNF428
Column: 41586_2026_10886_MOESM3_ESM.xlsx-Supplementary_Table_4-Unnamed_3

Genes (41): AFF4, BHLHE40, CCDC47, CCND1, CSRP1, CUX1, DUSP8, DYRK3, EEF1A1, FAAP100, FRMD8, FUT8, GLUL, ID1, ITGB1, KRT19, MYORG, OTUD7B, P4HB, PARD6B, PLGRKT, PLK2, POLR3E, PREX1, RGL2, RHOC, SCNN1A, SCOC, SLC35E1, SPG7, SREBF1, TFAP2C, TFF1, TFF3, TOB1, TOB2, TP53INP2, UBL3, XBP1, ZNF552, ZNF703
Column: 41586_2026_10886_MOESM3_ESM.xlsx-Supplementary_Table_5-Unnamed_1; 41586_2026_10886_MOESM12_ESM.xlsx-ED_Fig_4a-Unnamed_1

Genes (98): AFF4, AP2A2, APPBP2, ARFGEF2, BANP, BCAS1, BHLHE40, CCND1, CGN, CHD2, CHD6, CIC, CIRBP, CLDN4, CSRP1, CUX1, DENND6B, DUSP16, DUSP8, EEF1A1, EGR1, ELP2, ERF, FOSB, FOXK2, FRMD8, FUT8, GADD45B, GATAD2A, GDPGP1, GREB1, GSE1, H2AC6, HOXC13, HSP90AB1, HSPB1, ID1, IGF1R, ITPKC, KLF6, KRT18, KRT19, LAMA5, MAPK11, MAPK8IP3, MIDN, MR1, MTSS2, MYH9, MYORG, NFX1, NHSL3, OTUD7B, P4HB, PARD6B, PCDHA12, PISD, PLK2, PLXNB2, PPP1R15B, PREX1, PTRH2, PXN, R3HDM4, RAI1, RARA, RHOC, RND1, RNF19A, RRAS, S100A10, SCOC, SH2D3A, SH3GL1, SHB, SLC35E1, SPATA13, SPRED2, SREBF1, SULF2, SUN1, TACSTD2, TCF25, TFF1, TFF3, TOB2, TP53INP2, TRAF4, TRIM33, TRIP10, TSC22D2, UBL3, XBP1, ZNF217, ZNF552, ZNF678, ZNF703, ZYX
Column: 41586_2026_10886_MOESM3_ESM.xlsx-Supplementary_Table_5-Unnamed_2; 41586_2026_10886_MOESM12_ESM.xlsx-ED_Fig_4a-Unnamed_2

Genes (10): CCND1, FCMR, GREB1, KLF10, KRT18, KRT19, MYC, RAB17, TFF1, XBP1
Column: 41586_2026_10886_MOESM4_ESM.pdf-73-Unnamed_2

Genes (347): ABHD11, ACTG1, AFF4, AIG1, ALDOA, AMOTL2, ANG, ANKRD40, APPBP2, APRT, ARF6, ARFGEF2, ARHGDIA, ARMC5, ASF1B, ATG101, ATP2B1, ATP9A, AURKA, BAHCC1, BAMBI, BANF1, BCAS1, BCAS2, BCAS3, BCAS4, BCL2L1, BDKRB2, BHLHE40, BICRA, BRIP1, CASP2, CCDC137, CCDC47, CCM2, CCND1, CDC42EP2, CDH1, CDKL3, CDT1, CGN, CHD2, CHRAC1, CLDN3, CLDN4, CLTC, COQ5, CRAT, CRIP2, CRKL, CRTC2, CSDE1, CSRNP1, CSRP1, CTDSP2, CYB5D1, CYC1, CYP24A1, DAND5, DBNDD1, DCLRE1B, DCTPP1, DDX39B, DDX56, DEF8, DGAT1, DHRS13, DHX40, DPF2, DYNLL1, DYNLRB1, DYRK3, EDEM1, EEF2K, EEIG1, EFEMP2, EGR1, EIF1, EIF4H, ELF3, ELK4, ELP2, ENSA, EPAS1, EPN3, ETF1, ETS2, EXOSC4, EXOSC5, FAAP100, FAM222B, FASTKD4, FBXO11, FBXW9, FLOT2, FOXA1, FRMD8, FUS, FUT8, GABPB2, GATA3, GATAD2B, GCN1, GNB2, GOLGA2, GOLT1A, GPAA1, GRHL2, GSE1, H2AZ2, H3-3B, HEATR6, HES1, HEY1, HIPK1, HIVEP2, HNRNPF, HNRNPK, HOOK2, HOXC13, HSCB, HSF1, HSPA4, HSPB1, ID1, IER5, IER5L, IGF1R, ILF2, IRF2BP2, IRF2BPL, JADE2, JUP, KAT5, KDELR2, KDM2B, KIF20A, KIN, KLF10, KLF9, KLHL28, KRABD5, KREMEN1, KRT18, KRT19, KRT8, KRT80, LINS1, LRCH4, LRRC45, LTBP3, LTBR, LTO1, LXN, LZTR1, MAPK3, MAPKAPK2, MARCHF10, MBLAC1, MCL1, MCRIP1, MCTS2, MDM4, MED13, MED26, MED9, METTL1, METTL27, MIDEAS, MINDY1, MISP3, MLXIPL, MORF4L1, MOSPD3, MR1, MRI1, MRPS28, MUS81, MYC, MYEOV, N4BP3, NAPA, NAV1, NCOA3, NHP2, NME1-NME2, NME2, NPLOC4, NR4A1, NRAS, NTMT1, NUMA1, OGDH, P4HB, PAAF1, PARD6B, PARP10, PAX9, PCF11, PDAP1, PEX3, PFDN4, PHF12, PHF5A, PHLDA3, PHTF1, PI4KB, PIK3C2B, PIP5K1A, PKP4, PLEC, PLGRKT, PLK2, PMEPA1, PODNL1, POGZ, POLR3E, POLR3H, POP7, PPIA, PPM1D, PPM1E, PPP1R15B, PPP2CA, PPP4C, PPP4R3A, PRCP, PREX1, PRICKLE2, PRKACA, PRKAR1A, PRMT1, PRR11, PRR12, PRRG2, PSMB4, PSMD6, PSMD9, PTMA, PTPA, PTRH2, PURB, PXN, RAB22A, RAB30, RAD51C, RFX5, RIPK4, RMND5B, RNF19A, RNF227, RNFT1, RRAS, RSBN1, S100A10, SCNN1A, SCYL1, SEC24A, SELENBP1, SEPHS2, SERTAD2, SEZ6L2, SH3GL1, SHARPIN, SHB, SKP1, SLC12A9, SLC16A6, SLC25A10, SLC25A45, SLC27A3, SLC35E1, SLC38A10, SLC38A2, SLC39A1, SLC45A3, SMG8, SNRPE, SOX13, SPAG9, SPATA13, SPATA2L, SPRYD3, STX10, STX1A, STYXL1, SULF2, SUN1, TAF3, TARBP1, TBL2, TBX2, TBX6, TCF25, TFAP2C, TFF1, TIGD3, TLCD1, TLK2, TMED4, TMEM120B, TMEM121, TMEM219, TOB1, TOB2, TONSL, TOR1AIP1, TP53INP2, TRAF4, TRAPPC9, TRIM33, TRIM37, TRMT1, TRUB2, TTLL9, TUBB3, TUBD1, TUFT1, UBL3, URM1, USP2, USP32, USP6NL, VAPB, VCPKMT, VMP1, VPS28, WIPI1, XBP1, XTBD1, YPEL2, YWHAZ, ZCWPW1, ZMYND8, ZNF217, ZNF219, ZNF32, ZNF48, ZNF487, ZNF552, ZNF687, ZNF706, ZNF768, ZNF778, ZNRD2, ZNRF3, ZYX
Column: 41586_2026_10886_MOESM8_ESM.xlsx-Fig_4i-Source_Data_Fig_4i

Genes (1182): AACS, ABAT, ABCA2, ABCC3, ABCD1, ABCF3, ABHD15, ABHD4, ABHD8, ABR, ACADVL, ACAP3, ACBD5, ACER3, ACHE, ACO2, ACOT4, ACP2, ACP6, ACSL3, ACTL10, ACTN1, ADAP1, ADCY5, AFAP1, AFF4, AGPAT2, AGPAT3, AGRN, AHCYL1, AHDC1, AK1, AKAP5, AKIRIN1, AKT1, AKT1S1, ALAD, ALAS1, ALCAM, ALDH3B1, ALG12, ALG3, ALOXE3, AMDHD2, AMIGO1, AMMECR1, AMMECR1L, AMOTL2, ANGPTL4, ANKRD35, ANKRD42, ANXA11, ANXA2, ANXA3, ANXA9, AP1S1, AP2M1, AP3D1, AP5B1, APP, APRT, AQP3, ARCN1, AREG, ARF1, ARF3, ARFGAP1, ARFGEF3, ARFRP1, ARHGAP27, ARHGAP8, ARHGEF10L, ARPC1B, ARPIN, ARRB1, ARSG, ARX, ASB7, ATAD1, ATG2A, ATG4A, ATP11C, ATP13A2, ATP2B1, ATP5F1D, ATP6AP1, ATP6V0B, ATP6V0E2, ATP6V1E1, ATP6V1F, ATP6V1G1, ATP9A, AVPI1, B3GAT3, B3GNT3, B4GALT1, BAG3, BAK1, BAMBI, BAZ2A, BCAP31, BCAR1, BCAS1, BCAS3, BCAS4, BCL10, BCL9, BCL9L, BCLAF3, BDH1, BDKRB2, BECN1, BFSP1, BHLHE41, BICRA, BID, BLOC1S3, BLOC1S4, BLVRB, BLZF1, BMI1, BMP1, BMP4, BOLA2B, BOLA3, BRD2, BRK1, BSDC1, BSG, BST2, BZW1, C11orf24, C14orf119, C19orf33, C19orf53, C1GALT1, C1QTNF6, C1orf122, C1orf21, C2orf72, C5AR2, CA12, CACFD1, CACNA1H, CACNG4, CACNG8, CADM4, CALCOCO1, CALML5, CAMK1D, CAMK2G, CAMK2N1, CANT1, CAPNS1, CARD19, CASKIN2, CBARP, CBFA2T3, CCDC120, CCDC125, CCDC160, CCDC186, CCDC32, CCDC83, CCDC88C, CCN5, CCND1, CCND3, CCNP, CD151, CD2BP2, CD46, CD59, CD63, CDC34, CDC37, CDC42BPG, CDH1, CDIPT, CDK5, CDK6, CDK7, CEACAM5, CEACAM6, CELSR1, CELSR2, CEP170B, CERCAM, CFAP263, CHD7, CHD9, CHMP5, CHPF, CHPF2, CHST15, CHURC1, CIB1, CIC, CITED4, CLBA1, CLCF1, CLDN3, CLDN7, CLDN9, CLIC3, CNKSR1, CNN2, CNOT4, CNP, COA4, COL18A1, COL5A1, COMT, COMTD1, COPG1, CORO2A, COX6B1, CPE, CRABP2, CRACDL, CRAT, CRB3, CREB3L1, CRELD2, CRIP2, CRISPLD2, CRKL, CROT, CSK, CSRP1, CTIF, CTNNA1, CTSD, CTSH, CTTN, CTTNBP2NL, CUEDC1, CUL7, CUX1, CXCL16, CXXC5, CYB561, CYB561D1, CYBA, CYBC1, CYFIP1, CYSRT1, DAG1, DAPK3, DBN1, DBNDD1, DBNL, DCDC2, DDIT3, DEF8, DENND3, DENND6B, DESI1, DFFA, DGKA, DGKQ, DHRS3, DHRS7B, DIO3, DIP2C, DLG3, DNAH5, DNAJA1, DNAJB1, DNAJB6, DNAJC30, DNAJC5, DNASE1L1, DOCK5, DOP1B, DRAP1, DRC10, DSCAM, DSTN, DTX2, DTX3L, DUSP3, DUSP8, DYNC1H1, DYNLL1, DYNLL2, DYRK3, ECHS1, EDF1, EEF1AKMT3, EEIG1, EEPD1, EFNA1, EFNA5, EFR3B, EHD1, EIF3G, EIF4A2, ELF3, ELL, ELL2, ELMO2, ELMO3, ELOVL5, EMC3, EME2, EML2, ENTPD6, EPB41L4B, EPHA2, EPHB4, EPPK1, EPS15L1, EPS8L1, EPS8L2, ERBB2, ERCC1, ERCC2, ERGIC3, ERVK3-1, ESPN, ESRP2, ESRRA, ESYT2, EVI5L, EXOSC4, EZH1, F11R, FAM110A, FAM174A, FAM174B, FAM178B, FAM219A, FAM219B, FAM234B, FAM50A, FAM89B, FANK1, FASN, FBLIM1, FBRS, FBXL22, FCHSD1, FCMR, FEM1B, FGD3, FIBCD1, FICD, FKBP8, FLNB, FNDC3B, FOXA1, FOXC1, FOXK1, FOXP4, FRMD8, FSTL3, FSTL4, FTH1, FZR1, GABARAPL2, GADD45A, GALNS, GALNT18, GALNT6, GAPDH, GATD1, GCH1, GDE1, GDF15, GDI1, GDPD5, GDPGP1, GEMIN7, GFER, GFOD2, GGA3, GIPC1, GLRX, GMPPA, GNAI2, GNAS, GNB1, GNPTG, GNS, GOLGA2, GOLGA3, GOLPH3L, GOLT1A, GP2, GPI, GPR108, GPR155, GPR37L1, GPRC5C, GPRIN3, GPSM1, GRAMD1A, GRAMD4, GRB2, GRB7, GRIN2D, GRINA, GRN, GSTK1, GUK1, H2AC8, H2BC12, H2BC21, H2BC4, H2BC5, H2BC8, H3C10, HADHA, HADHB, HAGH, HBEGF, HCN2, HDAC11, HDHD3, HDLBP, HECTD4, HELZ2, HES1, HES2, HES4, HEXIM1, HEY1, HFE, HGS, HILPDA, HK2, HLA-A, HLA-E, HLA-F, HMGN5, HMOX2, HOMER3, HOMEZ, HOOK3, HSBP1L1, HSDL1, HSP90AA1, HSP90AB1, HYAL2, IDH3G, IDUA, IER3, IER5L, IFFO2, IFI27, IFI6, IFITM2, IFITM3, IFNGR2, IFT122, IFT20, IGFBP4, IL6R, IMP4, INF2, INHBB, INPP5A, INSR, IPO13, IQSEC1, IRF1, IRF2BP2, IRF9, ISG15, ITCH, ITGB1, ITGB4, ITPKC, IVD, JAK1, JPT1, JUNB, JUP, KCNAB2, KCNK15, KCNK6, KCNN4, KCTD1, KDELR1, KDM4B, KDM5B, KIAA0319L, KIAA1671, KIF1A, KIF1C, KIF3B, KIFC2, KIFC3, KLC1, KLHL26, KLHL35, KNDC1, KRT15, KRT18, KRT19, KRT32, KRT8, KRT80, KRT81, KRT86, L1CAM, LACTB, LAD1, LAMP1, LAP3, LDLR, LFNG, LGALS3BP, LGMN, LHFPL2, LINGO1, LIPH, LITAF, LLGL2, LMAN1, LMAN2L, LMBR1L, LMO4, LMTK3, LMX1B, LOXL2, LRG1, LRP10, LRP5, LRRC59, LRRC8A, LRRC8E, LRSAM1, LRTOMT, LSM12, LTBP3, LURAP1L, LXN, LY6E, LYPD3, MAB21L4, MAFG, MAFK, MAN2B2, MAP1LC3B, MAP3K11, MAP3K9, MAPK11, MAPK3, MAPK8IP2, MAPK8IP3, MAPKAPK2, MAPRE3, MARCHF2, MARCHF5, MARCHF6, MARCHF9, MARCKSL1, MARK2, MARK4, MARVELD2, MAU2, MAVS, MB21D2, MBD4, MBD6, MBOAT1, MBOAT2, MCL1, MDK, MECP2, MED9, MEF2D, MESP1, MESP2, METRN, MEX3A, MFSD1, MFSD11, MFSD6, MIA3, MICB, MIDEAS, MIDN, MIEF2, MIER2, MIMS2, MINDY1, MINK1, MISP, MLF2, MLPH, MLX, MMEL1, MMP15, MOAP1, MOCS3, MON1B, MORN2, MOSMO, MOSPD1, MPG, MPI, MPZL2, MPZL3, MRPL36, MRPL41, MRPS21, MSMB, MSMO1, MSRB1, MTCL1, MTF1, MTIF3, MTSS2, MUC1, MXRA7, MYDGF, MYH14, MYH9, MYL12A, MYL12B, MYL6, MYO10, MYO18A, MYORG, MYPOP, N4BP3, NAA10, NAMPT, NANS, NAT9, NATD1, NAV2, NBEAL2, NBR1, NCDN, NCLN, NCOA4, NCOA7, NCOR2, NDRG3, NDUFAF3, NECTIN2, NECTIN4, NEK6, NFE2L1, NFKB2, NFKBIE, NFS1, NFX1, NHERF1, NHS, NHSL3, NIBAN2, NIPSNAP1, NKIRAS1, NKIRAS2, NME3, NMT1, NOCT, NOL4L, NOL6, NOTCH3, NOVA2, NPDC1, NPLOC4, NQO1, NR1H2, NR6A1, NSMF, NUAK2, NUCB1, NUCB2, NUDT18, NUDT22, NUFIP2, OCEL1, OGFR, OLFM2, ONECUT2, ORMDL2, OS9, OSCP1, OSTM1, OTUB2, OTUD7B, OVOL1, OXLD1, P2RX2, P4HB, P4HTM, PACS1, PAFAH2, PAK4, PAM, PARP6, PARP9, PBXIP1, PCGF2, PCNX3, PCSK1N, PCSK6, PCYT2, PDGFA, PDGFB, PDLIM2, PDPK1, PDZD7, PERP, PEX16, PFDN6, PFKFB3, PFKP, PFN2, PGPEP1, PHF23, PHKG2, PHLDA1, PHLDA3, PHLDB1, PI4K2A, PI4KB, PIERCE1, PIEZO1, PIK3C2B, PIK3IP1, PIK3R3, PIM3, PIP5K1C, PITPNM2, PKP3, PLA2G15, PLAAT3, PLCB1, PLCD3, PLCG2, PLD2, PLEC, PLEKHA6, PLEKHG3, PLEKHM1, PLEKHN1, PLGRKT, PLIN3, PLOD3, PLPBP, PLPP2, PLPPR2, PLSCR1, PLXNA1, PLXNA3, PLXND1, PMEL, PMEPA1, PNPLA2, PNPLA7, PNPO, PNPT1, PODNL1, POLR3A, POMGNT1, POR, PPIB, PPP1R11, PPP1R12C, PPP1R13L, PPP1R15B, PPP1R18, PPP1R36, PPP1R3F, PPP6R2, PRDX5, PRICKLE2, PRICKLE3, PRKAR1B, PRKCD, PRKCE, PRMT2IP, PRR13, PRR15, PRR15L, PRRC2B, PRSS22, PRSS23, PRSS8, PRXL2A, PSEN2, PSENEN, PSMA3, PSMB5, PSMD6, PSME1, PSME4, PTPRE, PTRH1, PTTG1IP, PUSL1, PWWP2B, PXDN, PXMP4, PXN, QDPR, QPRT, QSOX1, R3HDM4, RAB11FIP5, RAB12, RAB14, RAB15, RAB1B, RAB20, RAB22A, RAB25, RAB2A, RAB30, RAB3A, RAB3D, RAB5B, RAB7A, RAC1, RAI1, RALB, RANBP6, RAP2B, RAPGEF1, RAPGEF3, RASD1, RASEF, RASGEF1A, RASSF7, RBBP8NL, RBCK1, RBM4, RBM47, RELA, RELB, RER1, RHBDD3, RHBDF1, RHOC, RHOF, RHOV, RHPN1, RILPL1, RIN1, RIPK4, RMDN3, RMND5B, RND1, RNF113A, RNF170, RNF208, RNF223, RNF39, RNF44, RNPEPL1, RPH3AL, RPL36AL, RRAS, RTL10, RTL8C, RTN4, RUSF1, S100A10, S100A11, S100P, SACK1H, SAMD10, SAMD12, SAMD4B, SAMHD1, SAR1B, SBF1, SBNO2, SCAMP2, SCARB2, SCN1B, SCNN1A, SCO2, SCYL1, SDC2, SDC3, SDC4, SDF2, SDF4, SEC14L1, SEC24A, SEC61A1, SEC61G, SELENOS, SELENOW, SEMA3B, SEMA4B, SEMA4C, SEMA5A, SENP5, SEPTIN9, SERINC2, SERPINE2, SETD7, SEZ6L2, SGPP1, SH3BGRL, SH3BGRL3, SH3BP4, SH3GL1, SHARPIN, SHB, SHC1, SHROOM1, SIDT1, SIPA1L3, SLC12A4, SLC12A7, SLC16A6, SLC16A9, SLC17A5, SLC22A23, SLC25A28, SLC25A39, SLC2A1, SLC2A11, SLC2A6, SLC31A1, SLC33A2, SLC38A10, SLC38A12, SLC38A7, SLC39A7, SLC41A2, SLC44A2, SLC45A4, SLC48A1, SLC4A2, SLC50A1, SLC7A6, SLX9, SMAD3, SMARCA4, SMCR8, SMIM29, SMIM5, SMPD3, SMURF1, SNAP29, SNAPC4, SNN, SNX27, SNX33, SNX6, SNX8, SOWAHB, SOX4, SOX9, SPACA9, SPATA13, SPATC1L, SPDEF, SPEG, SPHK1, SPINT1, SPINT2, SPR, SPRING1, SPRYD3, SRD5A3, SRRM3, SSH3, SSPN, SSR4, ST6GALNAC4, STAP2, STK4, STK40, STOM, STRA6, STRIP1, STRN4, STUB1, STX16, STX1A, STX4, STXBP1, SULT2B1, SUPT5H, SURF4, SUSD3, SUSD6, SYCE3, SYNGR1, SYNGR3, SYNPO, SYT10, SYT12, TAB3, TACSTD2, TAGLN2, TANC2, TAOK2, TAOK3, TAPBP, TAX1BP3, TBC1D24, TBC1D8, TBKBP1, TCEAL3, TCEAL4, TECPR1, TECPR2, TERF2IP, TESMIN, TFAP2C, TFF1, TFPT, THEM6, TICAM1, TIMP1, TIMP2, TINCR, TLCD1, TM9SF4, TMED2, TMED9, TMEM139, TMEM143, TMEM147, TMEM165, TMEM167B, TMEM178B, TMEM181, TMEM184A, TMEM184B, TMEM219, TMEM38A, TMEM40, TMEM43, TMEM53, TMEM63B, TMEM63C, TMEM9B, TMOD2, TMPRSS2, TMPRSS4, TMSB10, TNFAIP1, TNFRSF12A, TNKS2, TNPO2, TNS3, TOB1, TOLLIP, TOM1, TOM1L2, TOP1, TOR1A, TOR1B, TOX4, TP53INP2, TPCN1, TPD52L2, TPP1, TPRN, TRADD, TRAF7, TRAPPC1, TRIM11, TRIM14, TRIM38, TRIM47, TRIM56, TRIM62, TRIOBP, TRIP10, TRPM4, TRPT1, TSC22D2, TSC22D3, TSKU, TSPAN14, TSPAN15, TSPAN17, TTC9, TTYH1, TUBA1A, TUBB2A, TUBG2, TUFT1, TXN2, TXNRD1, UBA1, UBA52, UBB, UBE2G2, UBE2H, UBL5, UCN, UCP2, UFSP1, ULBP3, ULK1, UNC13D, UPF1, UPP1, UQCR11, UROS, USB1, USP9X, UVRAG, VAMP2, VAMP3, VASN, VAV1, VCF1, VDAC2, VDR, VEGFB, VGF, VGLL1, VPS18, VPS28, VPS37C, VRK3, VSIG10, WAS, WBP1L, WBP2, WDR26, WDR45B, WFS1, WIPI2, WNT11, WNT7B, WSB2, WWC3, WWP2, XBP1, XYLT2, YIF1A, YIPF6, YPEL2, YRDC, YWHAB, YWHAG, ZBTB4, ZBTB43, ZBTB7A, ZBTB7B, ZDHHC3, ZDHHC9, ZER1, ZFAND3, ZFP36L1, ZFYVE27, ZHX3, ZMIZ1, ZMIZ2, ZNF217, ZNF296, ZNF3, ZNF341, ZNF346, ZNF385A, ZNF425, ZNF430, ZNF467, ZNF503, ZNF587, ZNF593, ZNF605, ZNF609, ZNF687, ZNF710, ZNF774, ZNF827, ZNFX1, ZNHIT1, ZNRD2, ZSWIM6, ZSWIM8, ZYX
Column: 41586_2026_10886_MOESM11_ESM.xlsx-ED_Fig_3c-Source_Data_ED_Fig_3c

Paper: PMC13558077 (part 2 of 3)
